Paper: PMC11523824
Source: Rummagene, which extracts columns of genes from supplementary tables. Genes are given as human symbols even where the study used another organism, and not in the table's order.

Column: 12884_2024_6914_MOESM1_ESM.docx-0-Gene
Genes (8): ENTPD1, MMP2, MMP9, NT5E, SLC2A1, SLC2A3, SLC5A1, VEGFA
